Paper: PMC6547541 (part 18 of 20)
Source: Rummagene, which extracts columns of genes from supplementary tables. Genes are given as human symbols even where the study used another organism, and not in the table's order.

Column: 13059_2019_1713_MOESM2_ESM.xlsx-Betw_DN-Unnamed_47
Caption: regulatory changes that are invisible to current analytical approaches. Thus, we generated healthy and T**2**  MSigDB enrichments for gene sets with altered centrality. (XLSX 14300 kb)
Genes (107): PIEZO1, TRIM5, XRCC6, TCIRG1, LSM14A, RUNX1, TRIM9, PTPN22, BUD23, PRKAR1A, NR5A2, MMP2, PIM1, SKP1, JUP, NCOA4, TP53INP2, NPNT, SAFB, USP11, WDR1, GLO1, SMARCD1, ZBTB7A, SMAD1, SUPT4H1, NEK4, ZNF592, SAV1, REL, RTF1, MUC1, PINK1, IRAK1, SFRP5, SNCA, H1-2, TRPV4, NEUROD1, PKHD1, USP16, MAP3K5, TANK, LAMA2, NME2, MED12, SMO, PRRC2A, NR1H4, RPS2, TICAM1, RALY, POLD1, PNRC1, SIX2, SKIC2, IRF7, PSMD2, LMNA, LUC7L2, CAVIN1, SEPHS2, SRPK1, NFKBIB, TRIM31, TRIM25, HEYL, LDHA, LEPR, TRIM32, TACO1, RAB6A, RAB2A, RAB27A, HLA-B, SMARCB1, SMARCA4, TADA3, MATR3, HMGA1, TGIF1, MECP2, NOTCH3, PRLR, ZNF593, ZC3H12A, HIF1A, PSMB10, PPRC1, YWHAQ, TGIF2, MYO1C, SPOP, NFE2L2, ZNF205, MKNK2, TTLL3, MED1, ZNF207, SIGMAR1, SEMA3E, WDR5, UBAP2, MYC, PSMD7, MSX2, TRIM38

Column: 13059_2019_1713_MOESM2_ESM.xlsx-Betw_DN-Unnamed_48
Caption: regulatory changes that are invisible to current analytical approaches. Thus, we generated healthy and T**2**  MSigDB enrichments for gene sets with altered centrality. (XLSX 14300 kb)
Genes (103): RBM14, MED1, ZNF205, TAF11, TCF3, MMP2, RPS2, MTA2, KCNA3, LMNA, TRIM38, SLC9A1, TRPV4, SYT13, VPS72, MORF4L2, NFYC, TRADD, SRSF9, NFKBIL1, RELA, CAVIN1, PSMD3, NSD3, POLD4, MRTFA, SMAD1, IRF5, RAB11B, SRSF8, TAPBP, XRCC6, SMO, SHROOM3, MYD88, TRIM32, SLC6A17, NFE2L2, ZC3H12A, TRIM9, SMAD6, PTPN22, MAP3K5, SPPL3, NR5A2, ZNF598, SMARCB1, HMGA1, MECP2, ZNF207, MYC, TADA3, RUNX1, PRLR, HNRNPAB, PINK1, RPS23, MAF1, PRDM16, RUVBL2, JUN, HIF1A, PSMB10, OVOL1, SRPK1, PRKRA, LSM14A, SNCA, NR1H2, WDR5, GREM2, POU6F2, NUP85, NOTCH3, ZNF219, TM9SF1, SEMA3E, SLC16A9, TCIRG1, USP16, RAB6A, NPNT, YAP1, TRIM5, SMARCC1, PIWIL2, PAWR, KCNH1, ZNF710, MSX2, TRAF7, OTUD7B, NEUROD1, OLFM1, NFKB2, SOD2, LMO4, SLC12A7, HIRA, PTPN9, HGS, UBA7, RAB2A

Column: 13059_2019_1713_MOESM2_ESM.xlsx-Betw_DN-Unnamed_49
Caption: regulatory changes that are invisible to current analytical approaches. Thus, we generated healthy and T**2**  MSigDB enrichments for gene sets with altered centrality. (XLSX 14300 kb)
Genes (100): LMO4, PRKAR1A, TRPV4, RAB2A, PINK1, PAWR, OLFM1, THUMPD3, SHROOM3, PRLR, WWC1, MSX2, RAB27A, SNCA, POLD1, RELA, RUVBL2, NPNT, BUD23, OVOL1, RUNX1, PLA2G10, SMAD6, PSMD7, TCIRG1, TRIM25, PIM1, PRRX1, MRTFA, SMO, YTHDF2, SIX2, RNF40, TP53INP2, SMARCB1, MUC1, TANK, KCNS3, NFE2L2, MATR3, H1-2, NFKBIL1, GTF2H4, ZNF593, RBM39, MYO1C, TRIM5, PRKRA, SEMA3E, TAF11, SMARCA4, RALY, JUP, PTRH2, ZNF207, SMAD1, NSD3, UBA7, NFKBIB, PSMD2, MYBBP1A, IFI16, IRF7, SLC22A16, SLC9A1, TGIF1, PCSK1, NRM, TRIM38, MECP2, SAP18, NR1H2, NFKB2, HNRNPR, MNT, NFYC, SSB, NR1H4, SMARCD1, MYC, YWHAQ, MAP3K5, ZNF200, TMEM203, PKHD1, HMGA1, NEUROD1, NUCLEOLIN, SOD2, RAB6A, TICAM1, TAF6, SELENOT, RBM14, HIF1A, SRPK1, PBX1, TGIF2, SNX6, SPPL3

Column: 13059_2019_1713_MOESM2_ESM.xlsx-Betw_DN-Unnamed_50
Caption: regulatory changes that are invisible to current analytical approaches. Thus, we generated healthy and T**2**  MSigDB enrichments for gene sets with altered centrality. (XLSX 14300 kb)
Genes (91): KCNH1, NR5A2, IGF2, TRIM25, KHSRP, ZNF219, SRCAP, NSG2, WDR5, TCF3, SETD7, HSBP1, SNCA, MYBBP1A, MAP3K5, RALA, NFKBIB, REL, NFKBIL1, PRDM16, SEPHS2, XRCC6, PIH1D1, PSMD3, ZNF710, TRAF7, PSMB10, NFKB2, PRRX1, SELENOT, TRIM26, YAP1, HNRNPUL1, PLCB4, SMO, POLR2H, ZMIZ2, SMARCC1, TCIRG1, YTHDF2, TICAM1, HNRNPAB, USP11, SLC4A2, SIX2, MECP2, PLA2G10, MYC, TAPBP, YWHAQ, SMARCB1, MSX2, HMGA1, PINK1, SAFB, POLD4, NR1H2, TGIF2, RTF1, TGIF1, NEUROD1, NFE2L2, RUVBL2, MCM3, PAWR, TTLL3, NCOA4, JUN, SYNPO, TBL1Y, TP53INP2, MED1, BUD23, SLC9A1, NUCLEOLIN, TRIM5, NR1H4, MNT, SMAD1, SREBF2, PIM1, TRPV4, GTF2IRD1, RELA, PBX1, SMAD6, TNIP1, TADA3, SNX6, RBM14, ZC3H12A

Column: 13059_2019_1713_MOESM2_ESM.xlsx-Betw_DN-Unnamed_51
Caption: regulatory changes that are invisible to current analytical approaches. Thus, we generated healthy and T**2**  MSigDB enrichments for gene sets with altered centrality. (XLSX 14300 kb)
Genes (92): TFE3, TRIM32, WDR1, HSF1, TRIM5, SDF4, SMG5, MYC, YWHAQ, PIWIL2, SLC9A1, SMARCC1, SIRT7, SAP18, USP16, PPM1G, MED31, TRIM31, PIH1D1, RUVBL2, PIM1, RBM15B, NFE2L2, POLR2A, PTPN22, SNRPN, LAMA2, ZNF205, NPNT, IGF2, NEUROD1, TCF3, JUP, HNRNPAB, RBM14, HAMP, SMARCB1, PNRC1, SRPK1, TRPV4, TRIM9, MATR3, NFKBIL1, SSU72, PRLR, NR1H2, MTA2, RHOG, SFPQ, HSPA8, SOD2, HNRNPC, MSX2, RAB11B, NSD3, UBA7, MYD88, ZC3H12A, PIR, MED1, TP53INP2, PKHD1, LMNA, TRIM25, PLA2G10, SMAD1, SNX6, RALA, SMARCA4, RELA, NFKBIB, SMAD6, RUNX1, PSMD2, RASD1, POLD1, SKIC2, TCIRG1, MED12, ZBED6, NR1H4, ZNF611, PINK1, TGIF2, SLC16A9, IRAK1, TICAM1, THOC5, PRDM16, TMEM203, PRKAR1A, PSMD7

Column: 13059_2019_1713_MOESM2_ESM.xlsx-Betw_DN-Unnamed_52
Caption: regulatory changes that are invisible to current analytical approaches. Thus, we generated healthy and T**2**  MSigDB enrichments for gene sets with altered centrality. (XLSX 14300 kb)
Genes (87): TRAF7, IGF2, SKP1, TRIM25, NR5A2, PRKRA, SNCA, HSPA8, SUPT4H1, RBM14, MYO1C, LEPR, MUC1, PTRH2, MYC, SAFB, PINK1, YAP1, SMARCA4, TAF6, IRF7, PRDM16, TUBB4A, RUNX1, NSD3, SMO, RBM39, RBM15B, SMARCC1, PKHD1, TXNL1, SEPHS2, TRADD, TRIM32, SLC9A1, TADA3, MCM3, RAB11B, MGP, PARP10, WWC1, PRKAR1A, HNRNPR, POLR2H, LMO4, SCRT2, NR1H4, RHOG, PIM1, TRPV4, TCIRG1, RELA, NUP85, TNIP1, ZP1, POLD4, NUCLEOLIN, PSMB10, NR1H2, SMARCB1, HCFC1, RAB27A, TP53INP2, NPNT, POLDIP3, NFKB2, S1PR3, RNF40, MYD88, VPS72, HSF1, ZNF207, RAB6A, TRIM5, ITGB6, MMP11, SMAD6, LDHA, ZC3H12A, SMARCD1, MNT, IFI16, PSMD3, RTF1, SPPL3, PRRX1, POLD1

Column: 13059_2019_1713_MOESM2_ESM.xlsx-Betw_DN-Unnamed_53
Caption: regulatory changes that are invisible to current analytical approaches. Thus, we generated healthy and T**2**  MSigDB enrichments for gene sets with altered centrality. (XLSX 14300 kb)
Genes (78): RASD1, MYBBP1A, PSMD2, NUP88, INPPL1, PINK1, MSX2, ZNF593, TADA3, YWHAQ, HSBP1, CAVIN1, SMARCD1, RUNX1, JUN, NR1H4, POLR2A, SREBF2, SRCAP, IGF2, OVOL1, LMNA, HEXIM1, MYT1L, RAB27A, PSMD7, PRRX1, RAB2A, NEUROD1, RNF40, RPS2, MYO1C, TRIM38, PRKRA, OTUD7B, NUP85, NUCLEOLIN, LUC7L2, PIWIL2, RTF1, YAP1, SMARCB1, OLFM1, REL, TCF3, SMARCC1, TGIF1, NFYC, TRIM9, TRIM25, SSB, SFPQ, PRDM16, NR5A2, SEMA3E, SAFB, SLC9A1, SRPK1, SMARCA4, TCIRG1, JUP, YTHDF2, SCRT2, ZC3H12A, TRIM32, IFI16, WDR5, PAWR, MED12, RBM39, SNX6, MORF4L2, XRCC6, TRAF7, PRLR, NOTCH3, SNCA, HSPA8

Column: 13059_2019_1713_MOESM2_ESM.xlsx-Betw_DN-Unnamed_54
Caption: regulatory changes that are invisible to current analytical approaches. Thus, we generated healthy and T**2**  MSigDB enrichments for gene sets with altered centrality. (XLSX 14300 kb)
Genes (81): TRIM26, MYC, PAWR, NFE2L2, RBM14, MAGED2, SFPQ, SNRNP70, SMAD6, LSM14A, MED1, RHOG, INPPL1, TRIM5, IFI16, SHROOM3, PIH1D1, TRPV4, RELA, SPOP, ZP1, NPNT, WWC1, RAB2A, SAFB2, PBX1, RPS23, ZC3H12A, NUP88, JUN, NR1H2, HEYL, MSX2, SRSF9, SUPT4H1, SMARCC1, SRSF8, MORF4L2, PLA2G10, PKHD1, PPRC1, SIX2, SMG5, MAF1, ZNF598, SDF4, PROSER1, PTPN22, SRPK1, UBA7, RUVBL2, SAV1, PINK1, PSMB10, TRADD, SZT2, PSMD3, OTUD7B, RPS2, SNCA, POLR2H, ZBED6, NME2, SPPL3, TBL1Y, JUP, ZMIZ2, SMARCB1, OLFM1, RAB6A, HSF1, ZNF593, SRCAP, NEUROD1, IMP3, TRIM25, SMAD1, SYT13, SYNPO, TRIM9, OVOL1

Column: 13059_2019_1713_MOESM2_ESM.xlsx-Betw_DN-Unnamed_55
Caption: regulatory changes that are invisible to current analytical approaches. Thus, we generated healthy and T**2**  MSigDB enrichments for gene sets with altered centrality. (XLSX 14300 kb)
Genes (80): PRRC2A, RAB6A, UBA7, TRIM31, RAB11B, RELA, USP16, PIR, MAP3K5, INSM1, TMEM203, IRAK1, HIF1A, SNX6, SNCA, ZMIZ2, MECP2, RPS23, MYC, RNF40, RUNX1, RUVBL2, ZNF710, PRKRA, HSPA8, NEUROD1, NFKB2, NME2, SREBF2, ZNF207, SMAD6, SMAD1, SPPL3, PIH1D1, TP53INP2, POLR2A, TRIM9, MED12, TBL1Y, PSMD2, LSM14A, SSB, MATR3, TACO1, PRRX1, RALA, PAWR, PSMD7, SKP1, SMO, RPS2, TRPV4, TRIM32, SYT13, JUP, NOTCH3, RTF1, SMARCD1, PBX1, SRSF9, POU6F2, TXNL1, IMP3, PRKAR1A, TRIM5, PARP10, XRCC6, SIGMAR1, MYD88, SAP18, NUP88, SMARCA4, PIM1, NFE2L2, YWHAQ, SFPQ, RBM39, POLDIP3, TADA3, OTUD7B

Column: 13059_2019_1713_MOESM2_ESM.xlsx-Betw_DN-Unnamed_56
Caption: regulatory changes that are invisible to current analytical approaches. Thus, we generated healthy and T**2**  MSigDB enrichments for gene sets with altered centrality. (XLSX 14300 kb)
Genes (74): SMARCC1, TAPBP, PRKAR1A, MYBBP1A, TNIP1, PRKRA, RASD1, USP11, IRAK1, TRIM9, PSMD3, REL, TUBB4A, SMO, RTF1, POLR2H, IFI16, SMARCB1, SYNPO, NFE2L2, NUCLEOLIN, RAB2A, MAP3K5, RALA, YAP1, PRLR, PSMB10, USP16, MGP, ZNF592, PRRX1, NME2, SSB, PINK1, TFE3, SMARCD1, HIRA, XRCC6, RELA, NOTCH3, PAWR, TICAM1, SDF4, SRCAP, NFKB2, SLC9A1, NEUROD1, SMARCA4, PIH1D1, RUVBL2, PLCB4, NFYC, SHROOM3, ZP1, SDF2, TAGLN3, TRIM32, PTPN22, SNCA, VPS72, SCRT1, SKP1, PBX1, RUNX1, WDR1, IRF5, KCNS3, TTLL3, PRRC2A, SREBF2, ZNF219, NPNT, MMP2, MICAL2

Column: 13059_2019_1713_MOESM2_ESM.xlsx-Betw_DN-Unnamed_57
Caption: regulatory changes that are invisible to current analytical approaches. Thus, we generated healthy and T**2**  MSigDB enrichments for gene sets with altered centrality. (XLSX 14300 kb)
Genes (66): SMARCB1, TRIM38, SIGMAR1, MYD88, POLR2H, INSM1, PINK1, SCRT2, PSMD7, PIWIL2, BUD23, SNCA, IRF5, TGIF1, NR5A2, RELA, RHOG, NR1H2, PSMD2, PRKAR1A, PRLR, PTPN22, RASD1, PCSK1, PPRC1, THOC5, MED1, TCIRG1, TCF3, UBA7, SOD2, SMO, PKHD1, IRF7, H1-2, SETD7, KHSRP, ZC3H12A, SAFB, SYNPO, NME2, CAVIN1, TRAF7, TAF11, NFYC, RALA, ZNF593, TAF6, SIX2, RNF40, TUBB4A, MSX2, MRTFA, USP16, TRPV4, SMAD1, PGD, SELENOT, NEUROD1, WDR5, MICAL2, TADA3, NFE2L2, NSD3, NPNT, S1PR3

Column: 13059_2019_1713_MOESM2_ESM.xlsx-Betw_DN-Unnamed_58
Caption: regulatory changes that are invisible to current analytical approaches. Thus, we generated healthy and T**2**  MSigDB enrichments for gene sets with altered centrality. (XLSX 14300 kb)
Genes (63): TGIF2, YTHDF2, REL, TFE3, LEPR, NR1H4, RTF1, PPM1G, IRF7, TRIM32, PTPN22, PLA2G10, TNIP1, SAFB2, NUCLEOLIN, MMP2, WDR5, RALY, SNCA, TADA3, MYO1C, PIM1, ZC3H12A, JUN, NR1H2, SEPHS2, TRIM5, SEMA3E, WWC1, SAFB, RAB6A, ZNF207, NFE2L2, TRIM9, TAF11, XRCC6, TRADD, PKHD1, PSMD3, ZMIZ2, PLCB4, SOD2, MKNK2, PRLR, IRAK1, SFPQ, SMO, RUVBL2, PSMB10, SLC4A2, OVOL1, NME2, PRKRA, TCF3, PRKAR1A, SMAD6, MMP11, NOTCH3, TUBB4A, RUNX1, TAGLN3, SREBF2, HMGA1

Column: 13059_2019_1713_MOESM2_ESM.xlsx-Betw_DN-Unnamed_59
Caption: regulatory changes that are invisible to current analytical approaches. Thus, we generated healthy and T**2**  MSigDB enrichments for gene sets with altered centrality. (XLSX 14300 kb)
Genes (65): SIRT7, MYC, RBM14, PRLR, THOC5, NSD3, TRIM9, RUNX1, PSMD7, PRKRA, SPOP, ZNF207, PSMD2, OLFM1, NR5A2, JUP, TBL1Y, RALY, NR1H2, ZNF593, SETD7, NUCLEOLIN, RELA, SKP1, PRKAR1A, MMP2, SDF4, HSBP1, SMG5, YWHAQ, TRAF7, PRRX1, LMO4, SAFB, PLCB4, NOTCH3, PRDM16, TRIM32, TGIF1, POLD1, NME2, MSX2, TRADD, PPRC1, PTPN22, TANK, ZC3H12A, TRIM25, ZNF205, MAF1, SMARCA4, SYNPO, SREBF2, SNX6, TAF11, SAP18, NFE2L2, PARP10, JUN, PTPN9, RUVBL2, TRPV4, SMO, TCIRG1, IRF7

Column: 13059_2019_1713_MOESM2_ESM.xlsx-Betw_DN-Unnamed_60
Caption: regulatory changes that are invisible to current analytical approaches. Thus, we generated healthy and T**2**  MSigDB enrichments for gene sets with altered centrality. (XLSX 14300 kb)
Genes (54): SIX2, SCRT2, PRDM16, SFPQ, JUP, PRLR, JUN, PSMB10, TRPV4, SAFB, XRCC6, ZBTB7A, NR1H4, TCF3, RTF1, PTPN22, SAV1, TAPBP, TRIM32, NPNT, NEUROD1, LBH, POLR2A, PSMD3, SNCA, LUC7L2, TRIM9, SETD7, NCOA4, OVOL1, MNT, SPPL3, PRKRA, MECP2, PAWR, ZNF205, NFKB2, WWC1, RBM14, HSF1, RAB27A, YAP1, SZT2, ZNF207, SSB, RHOG, SKP1, MYC, ZC3H12A, PBX1, SMARCA4, SLC9A1, PRRX1, SEPHS2

Column: 13059_2019_1713_MOESM2_ESM.xlsx-Betw_DN-Unnamed_61
Caption: regulatory changes that are invisible to current analytical approaches. Thus, we generated healthy and T**2**  MSigDB enrichments for gene sets with altered centrality. (XLSX 14300 kb)
Genes (58): ZNF205, SFRP5, PSMD7, LBH, SMO, TRADD, WDR1, SNX6, PSMD2, ZNF593, SAV1, SHROOM3, PRKAR1A, PPRC1, USP16, NR5A2, IFI16, NR1H2, ZC3H12A, TCF3, SNRNP70, PAWR, RALA, PRDM16, TAF11, SMARCB1, TRPV4, MAF1, TCIRG1, POLR2H, TGIF2, RBM15B, YWHAQ, ZNF207, REL, PRRC2A, SKP1, MYD88, MED1, SREBF2, RAB11B, MPZL1, SFPQ, NEUROD1, SLC9A1, YAP1, ZNF219, NFKBIB, SMAD1, TGIF1, PSMB10, RELA, SIRT7, SCRT2, PBX1, LMNA, SKIC2, NPNT

Column: 13059_2019_1713_MOESM2_ESM.xlsx-Betw_DN-Unnamed_62
Caption: regulatory changes that are invisible to current analytical approaches. Thus, we generated healthy and T**2**  MSigDB enrichments for gene sets with altered centrality. (XLSX 14300 kb)
Genes (52): PRKRA, PKHD1, SMAD1, NFKBIL1, ZNF710, SNCA, SRSF9, SRPK1, SLC12A7, MYO1C, SMAD6, INSM1, YWHAQ, LMO4, OVOL1, TTLL3, ZNF207, SIRT7, RELA, ZNF593, NR1H4, TGIF1, ZNF444, MYC, MECP2, TGIF2, RAB27A, PSMD3, MAGED2, PTPN22, SKP1, PIH1D1, RBM39, SMARCC1, SIX2, SMARCA4, SFPQ, TRIM31, NFE2L2, PRLR, LMNA, TRIM32, PRRX1, TADA3, SDF2, SPPL3, OLFM1, MNT, ZNF598, PSMD2, ZC3H12A, RNF40

Column: 13059_2019_1713_MOESM2_ESM.xlsx-Betw_DN-Unnamed_63
Caption: regulatory changes that are invisible to current analytical approaches. Thus, we generated healthy and T**2**  MSigDB enrichments for gene sets with altered centrality. (XLSX 14300 kb)
Genes (52): PRKAR1A, TUBB4A, SRSF8, NFKB2, RTF1, TRIM25, SFPQ, RNF40, RALA, SREBF2, MAN1B1, SMARCD1, NFKBIB, SIX2, PBX1, RELA, RALY, SNCA, PRRX1, TGIF2, SKP1, SMAD1, TCF3, NFE2L2, RAB27A, ZNF205, USP16, IRF5, ZNF710, MED1, NUP88, SNX6, SUPT4H1, PSMD3, SOD2, SMARCA4, TANK, PSMD7, MECP2, PRDM16, PTPN22, TRIM32, SRCAP, PIM1, NPNT, RHOG, LMO4, RUVBL2, RBM14, SLC9A1, MORF4L2, TADA3

Column: 13059_2019_1713_MOESM2_ESM.xlsx-Betw_DN-Unnamed_64
Caption: regulatory changes that are invisible to current analytical approaches. Thus, we generated healthy and T**2**  MSigDB enrichments for gene sets with altered centrality. (XLSX 14300 kb)
Genes (50): OTUD7B, SNCA, PSMB10, SREBF2, NSD3, MECP2, WDR1, NPNT, SLC4A2, PLA2G10, REL, ZNF207, SFRP5, TAF11, SAFB, MSX2, NR1H4, PRRX1, TRPV4, RALA, MED1, PSMD7, SFPQ, RNF144A, IRF7, WWC1, TCF3, VPS72, SMAD1, SMO, POU6F2, TNIP1, RPS2, SMARCC1, SMAD6, PTPN22, SRPK1, NFKBIL1, MNT, SKP1, PINK1, MAN2B1, USP11, PRKRA, NFYC, SRSF9, RAB6A, SUPT4H1, RUNX1, SPOP

Column: 13059_2019_1713_MOESM2_ESM.xlsx-Betw_DN-Unnamed_65
Caption: regulatory changes that are invisible to current analytical approaches. Thus, we generated healthy and T**2**  MSigDB enrichments for gene sets with altered centrality. (XLSX 14300 kb)
Genes (47): NR1H4, MORF4L2, RALA, WDR5, RNF40, PRDM16, SMARCD1, SMO, SNCA, RPS23, MED1, PSMD2, PTPN22, TRAF7, SSU72, ZC3H12A, REL, TAGLN3, SLC9A1, ZNF207, NUP85, SNX6, SRPK1, JUN, MTA2, OVOL1, NPNT, WDR1, SFRP5, TAF6, WWC1, MATR3, YAP1, MED12, SAV1, SMARCA4, TRPV4, RELA, PRRX1, NOTCH3, RUNX1, SSB, TFE3, SMAD1, ZBTB45, PKHD1, TMEM203

Column: 13059_2019_1713_MOESM2_ESM.xlsx-Betw_DN-Unnamed_66
Caption: regulatory changes that are invisible to current analytical approaches. Thus, we generated healthy and T**2**  MSigDB enrichments for gene sets with altered centrality. (XLSX 14300 kb)
Genes (48): SMO, SMAD6, REL, PRDM16, SNRNP70, WDR5, MED12, SEMA3E, MUC1, SLC9A1, RNF144A, SNX6, XRCC6, PNMA2, NR1H2, MSX2, RHOG, RTF1, PIH1D1, RBM14, SMAD1, PRLR, OTUD7B, TTLL3, MECP2, TCIRG1, TRADD, ZMIZ2, SCRT2, ZNF207, PAWR, TRIM25, ZNF219, TRIM5, SAV1, PSMD3, SRPK1, TFE3, RELA, SMARCB1, RUNX1, SOD2, PTPN22, LMNA, MICAL2, TICAM1, RNF40, TCF3

Column: 13059_2019_1713_MOESM2_ESM.xlsx-Betw_DN-Unnamed_67
Caption: regulatory changes that are invisible to current analytical approaches. Thus, we generated healthy and T**2**  MSigDB enrichments for gene sets with altered centrality. (XLSX 14300 kb)
Genes (45): SNX6, UBAP2, TUBB4A, MECR, PINK1, RTF1, SMARCC1, PSMD7, SMO, TICAM1, RELA, SEMA3E, THOC5, TGIF1, PRSS3, TRPV4, MRTFA, PIM1, RBM39, SMAD6, RUVBL2, YAP1, RNF40, LMO4, SCRT2, SAFB, ZNF704, PRKRA, MTA2, TRIM25, SMARCA4, MYBBP1A, SHROOM3, SOD2, TANK, SNCA, RUNX1, TCIRG1, PIP4P2, MICAL2, NR1H4, ZNF593, RNF25, PRRX1, TMEM203

Column: 13059_2019_1713_MOESM2_ESM.xlsx-Betw_DN-Unnamed_68
Caption: regulatory changes that are invisible to current analytical approaches. Thus, we generated healthy and T**2**  MSigDB enrichments for gene sets with altered centrality. (XLSX 14300 kb)
Genes (41): RBM14, WWC1, SFRP5, NR5A2, PRKRA, RHOG, SAFB, UBA7, SIX2, SFPQ, TICAM1, SNCA, ZNF667, SPPL3, SMARCC1, TNIP1, MUC1, SREBF2, SOD2, PNRC1, SMARCD1, PLA2G10, RUVBL2, YAP1, MORF4L2, TCF3, MECP2, MED12, SDF2, BUD23, RPS2, SKP1, RELA, TGIF2, MYC, SCRT1, TXNL1, MRTFA, SNX6, SAFB2, PRLR

Column: 13059_2019_1713_MOESM2_ESM.xlsx-Betw_DN-Unnamed_69
Caption: regulatory changes that are invisible to current analytical approaches. Thus, we generated healthy and T**2**  MSigDB enrichments for gene sets with altered centrality. (XLSX 14300 kb)
Genes (40): SAFB, SNCA, MORF4L2, S1PR3, SFPQ, SAV1, XRCC6, SREBF2, ZNF710, SPPL3, PRLR, SMARCB1, TCF3, ZC3H12A, PAWR, SZT2, MNT, TAF11, SMAD6, TGIF2, SLC4A2, TRADD, RUVBL2, RUNX1, MPV17L2, TRIM38, PTRH2, SPOP, TRPV4, NFKB2, WDR1, UBA7, SLC9A1, MED1, SCRT2, SETD7, MYBBP1A, SAP18, PRKRA, POLR2A

Column: 13059_2019_1713_MOESM2_ESM.xlsx-Betw_DN-Unnamed_70
Caption: regulatory changes that are invisible to current analytical approaches. Thus, we generated healthy and T**2**  MSigDB enrichments for gene sets with altered centrality. (XLSX 14300 kb)
Genes (41): PRRX1, PTPN22, WWC1, YLPM1, SREBF2, SFPQ, SCRT2, WDR5, SLC9A1, SPPL3, TCF3, S1PR3, TICAM1, YAP1, TRIM5, USP16, SDF4, VPS72, TRIM32, PPRC1, TANK, MORF4L2, SAV1, MYC, SAFB, MPV17L2, REL, MED12, SRCAP, SNCA, SKP1, TRADD, MTA2, SIX2, SMARCA4, NFKBIL1, PIM1, SNRPN, TFE3, SMAD1, TAF6

Column: 13059_2019_1713_MOESM2_ESM.xlsx-Betw_DN-Unnamed_71
Caption: regulatory changes that are invisible to current analytical approaches. Thus, we generated healthy and T**2**  MSigDB enrichments for gene sets with altered centrality. (XLSX 14300 kb)
Genes (37): SMAD1, MED15, NOSTRIN, SAV1, PSMB10, RALA, TRPV4, SKIC2, POLR2A, SYT13, MTA2, TICAM1, TGIF1, SMAD6, SREBF2, SDF2, MUC1, XRCC6, YTHDF2, TFE3, YDJC, WWC1, NFKB2, SNCA, SEPHS2, SLC9A1, ZC3H12A, YAP1, TRADD, SFPQ, SIX2, RELA, SFRP5, PRDM16, SMARCB1, THOC5, SPPL3

Column: 13059_2019_1713_MOESM2_ESM.xlsx-Betw_DN-Unnamed_72
Caption: regulatory changes that are invisible to current analytical approaches. Thus, we generated healthy and T**2**  MSigDB enrichments for gene sets with altered centrality. (XLSX 14300 kb)
Genes (38): MED31, PSMD2, TAF11, NFKBIL1, ZC3H12A, TNIP1, SCRT1, TRIM32, SMARCA4, POLR2H, TGIF1, SMAD6, TRIM9, TAGLN3, SAP18, RELA, SIGMAR1, YWHAQ, SNRNP70, ZBTB42, YTHDF2, SMARCC1, NOTCH3, SLC12A7, SNX6, PRRC2A, MUC1, SRPK1, MYC, YAP1, ZBTB7A, SIX2, SMAD1, TICAM1, XRCC6, SMARCB1, SMO, TADA3

Column: 13059_2019_1713_MOESM2_ESM.xlsx-Betw_DN-Unnamed_73
Caption: regulatory changes that are invisible to current analytical approaches. Thus, we generated healthy and T**2**  MSigDB enrichments for gene sets with altered centrality. (XLSX 14300 kb)
Genes (36): YAP1, TCIRG1, TGIF1, SNRPN, NR1H2, TAPBP, SMARCD1, RHOG, SMARCA4, SCRT2, SMARCB1, ZNF207, PSMD2, TANK, NUCLEOLIN, MICAL2, SNCA, MYO1C, TMEM203, SMAD6, SOD2, MYBBP1A, ZC3H12A, SKP1, SAV1, ZBTB7A, NOSTRIN, TRADD, SLC4A2, ZNF593, PSMD3, TRPV4, XRCC6, SMAD1, PRKAR1A, SREBF2

Column: 13059_2019_1713_MOESM2_ESM.xlsx-Betw_DN-Unnamed_74
Caption: regulatory changes that are invisible to current analytical approaches. Thus, we generated healthy and T**2**  MSigDB enrichments for gene sets with altered centrality. (XLSX 14300 kb)
Genes (38): SNX6, SMARCB1, TRAF7, SMARCA4, MRTFA, PSMD3, SNCA, ZNF205, WDR1, TNIP1, NR1H4, SPPL3, SEMA3E, SRPK1, YAP1, SMAD6, ZBED6, SMO, NEUROD1, SUPT4H1, ZNF593, NOTCH3, SCRT2, TAPBP, MYC, SLC9A1, PRKRA, SREBF2, NCOA4, ZNF598, TRIM25, XRCC6, ZC3H12A, THOC5, TGIF2, TCF3, PSMD7, SMARCC1

Column: 13059_2019_1713_MOESM2_ESM.xlsx-Betw_DN-Unnamed_75
Caption: regulatory changes that are invisible to current analytical approaches. Thus, we generated healthy and T**2**  MSigDB enrichments for gene sets with altered centrality. (XLSX 14300 kb)
Genes (34): TICAM1, NR1H2, SRSF8, PRLR, NEK4, SMARCC1, PTPN22, NUP85, MYO1C, PIP4P2, YAP1, MNT, TADA3, SPPL3, WWC1, ZBED6, TRIM32, SMAD1, SFPQ, ZBTB7A, ZNF207, TRIM25, SNCA, SIX2, ZNF219, SHROOM3, SFRP5, CAVIN1, SMARCB1, NFKB2, TFE3, TCF3, TRPV4, TAF11

Column: 13059_2019_1713_MOESM2_ESM.xlsx-Betw_DN-Unnamed_76
Caption: regulatory changes that are invisible to current analytical approaches. Thus, we generated healthy and T**2**  MSigDB enrichments for gene sets with altered centrality. (XLSX 14300 kb)
Genes (35): TNIP1, MORF4L2, SMARCC1, SLC9A1, TRIM5, ZBTB7A, TGIF1, NFKBIB, NUP88, NR1H4, NUCLEOLIN, TADA3, PSMB10, ZNF593, SMAD1, SRSF9, SPPL3, SMO, YWHAQ, TAF6, SMAD6, SREBF2, SIGMAR1, SIX2, RAB2A, NEUROD1, TRIM32, ZNF219, TRADD, TRIM38, REL, TP53INP2, ZC3H12A, TFE3, SOD2

Column: 13059_2019_1713_MOESM2_ESM.xlsx-Betw_DN-Unnamed_77
Caption: regulatory changes that are invisible to current analytical approaches. Thus, we generated healthy and T**2**  MSigDB enrichments for gene sets with altered centrality. (XLSX 14300 kb)
Genes (32): TGIF2, TRADD, OTUD7B, RALY, NCOA4, OLFM1, SSB, TRPV4, SMARCA4, SRPK1, SMAD1, MSX2, TRIM38, ZNF552, SLC9A1, SMO, TCF3, ZNF200, TRIM5, TICAM1, SPOP, NFKBIL1, SMG5, THOC5, ZC3H12A, NFE2L2, SREBF2, SOD2, PSMD2, SNCA, TRAF7, RELA

Column: 13059_2019_1713_MOESM2_ESM.xlsx-Betw_DN-Unnamed_78
Caption: regulatory changes that are invisible to current analytical approaches. Thus, we generated healthy and T**2**  MSigDB enrichments for gene sets with altered centrality. (XLSX 14300 kb)
Genes (30): SMO, TRIM25, TUBB4A, OVOL1, TRPV4, NEK4, SFPQ, MTA2, THOC5, TAF6, TRIM5, TICAM1, TNIP1, TCF3, PSMD3, SMG5, SREBF2, TAF11, TRIM32, TFE3, ZNF205, RBM39, SMAD6, NFYC, SRSF8, SUPT4H1, NFKB2, OTUD7B, ZNF219, USP16

Column: 13059_2019_1713_MOESM2_ESM.xlsx-Betw_DN-Unnamed_79
Caption: regulatory changes that are invisible to current analytical approaches. Thus, we generated healthy and T**2**  MSigDB enrichments for gene sets with altered centrality. (XLSX 14300 kb)
Genes (31): RHOG, ZNF710, NR1H2, TGIF1, TRADD, SRPK1, TRIM26, PARP10, TRAF7, NEUROD1, SNCA, TRPV4, TNIP1, TCF3, TRIM38, SMO, VPS72, SUPT4H1, TRIM32, ZNF552, TAF6, THUMPD3, WWC1, ZC3H12A, TFE3, MUC1, PSMD7, OVOL1, TICAM1, NFKBIB, SKP1

Column: 13059_2019_1713_MOESM2_ESM.xlsx-Betw_DN-Unnamed_80
Caption: regulatory changes that are invisible to current analytical approaches. Thus, we generated healthy and T**2**  MSigDB enrichments for gene sets with altered centrality. (XLSX 14300 kb)
Genes (25): PARP10, TAF11, TRAF7, SPOP, PTPN22, NFE2L2, NRM, RTF1, SLC9A1, PAWR, TRIM38, SRSF9, TAGLN3, TGIF2, TFE3, WWC1, TMEM203, TRIM5, MYC, TRIM25, TCIRG1, NFYC, SNCA, YTHDF2, NSD3

Column: 13059_2019_1713_MOESM2_ESM.xlsx-Betw_DN-Unnamed_81
Caption: regulatory changes that are invisible to current analytical approaches. Thus, we generated healthy and T**2**  MSigDB enrichments for gene sets with altered centrality. (XLSX 14300 kb)
Genes (26): TANK, SMARCA4, YAP1, SSB, PAWR, RAB11B, NFKB2, TICAM1, TNIP1, NME2, TGIF1, TRIM5, OTUD7B, YTHDF2, SOD2, NUCLEOLIN, SIX2, TRIM32, TCF3, PBX1, TRIM26, TGIF2, TTLL3, ZC3H12A, TRIM25, TRPV4

Column: 13059_2019_1713_MOESM2_ESM.xlsx-Betw_DN-Unnamed_82
Caption: regulatory changes that are invisible to current analytical approaches. Thus, we generated healthy and T**2**  MSigDB enrichments for gene sets with altered centrality. (XLSX 14300 kb)
Genes (26): TRIM31, TRIM26, TGIF2, NOTCH3, NEUROD1, SMARCB1, TCF3, ZC3H12A, YWHAQ, ZBED6, XRCC6, OVOL1, NFKBIB, SLC12A7, PIM1, TRIM32, TRIM5, UBAP2, WWC1, TRADD, PBX1, TICAM1, RBM14, TRPV4, USP16, TADA3

Column: 13059_2019_1713_MOESM2_ESM.xlsx-Betw_DN-Unnamed_83
Caption: regulatory changes that are invisible to current analytical approaches. Thus, we generated healthy and T**2**  MSigDB enrichments for gene sets with altered centrality. (XLSX 14300 kb)
Genes (24): NFE2L2, WDR5, PIM1, XRCC6, ZC3H12A, TCIRG1, TAF6, YAP1, SMO, SLC4A2, RELA, PKHD1, TRPV4, NFYC, ZNF444, BUD23, NPNT, WWC1, WDR1, TRIM32, ZBTB45, TRAF7, TRIM31, ZBTB7A

Column: 13059_2019_1713_MOESM2_ESM.xlsx-Betw_DN-Unnamed_84
Caption: regulatory changes that are invisible to current analytical approaches. Thus, we generated healthy and T**2**  MSigDB enrichments for gene sets with altered centrality. (XLSX 14300 kb)
Genes (22): XRCC6, RUVBL2, ZBED6, NME2, ZNF200, ZNF524, ZC3H12A, SMARCA4, YAP1, TRIM38, PINK1, TXNL1, TM9SF1, TICAM1, TRIM32, PNRC1, PLA2G10, TRPV4, SNCA, NR1H2, WDR1, NFKB2

Column: 13059_2019_1713_MOESM2_ESM.xlsx-Betw_DN-Unnamed_85
Caption: regulatory changes that are invisible to current analytical approaches. Thus, we generated healthy and T**2**  MSigDB enrichments for gene sets with altered centrality. (XLSX 14300 kb)
Genes (22): SAFB, PRDM16, TRIM5, YLPM1, SPPL3, TNIP1, POLD4, TXNL1, PIWIL2, TRIM38, YAP1, WDR1, XRCC6, YWHAQ, ZNF205, NFYC, ZBTB7A, NOTCH3, SMARCC1, NR1H4, ZP1, WWC1

Column: 13059_2019_1713_MOESM2_ESM.xlsx-Betw_DN-Unnamed_86
Caption: regulatory changes that are invisible to current analytical approaches. Thus, we generated healthy and T**2**  MSigDB enrichments for gene sets with altered centrality. (XLSX 14300 kb)
Genes (18): ZNF200, ZC3H12A, SMG5, NPNT, YWHAQ, SLC9A1, NR5A2, PKHD1, UBAP2, POLDIP3, TANK, ZNF207, PRKRA, TRADD, YAP1, TRIM5, YTHDF2, NME2

Column: 13059_2019_1713_MOESM2_ESM.xlsx-Betw_DN-Unnamed_87
Caption: regulatory changes that are invisible to current analytical approaches. Thus, we generated healthy and T**2**  MSigDB enrichments for gene sets with altered centrality. (XLSX 14300 kb)
Genes (16): POLR2A, SNCA, TICAM1, NR1H2, ZNF215, USP11, TRIM5, ZBTB7A, ZMIZ2, PLA2G10, ZC3H12A, PRRX1, NOTCH3, SMAD1, NUP85, ZNF205

Column: 13059_2019_1713_MOESM2_ESM.xlsx-Betw_DN-Unnamed_88
Caption: regulatory changes that are invisible to current analytical approaches. Thus, we generated healthy and T**2**  MSigDB enrichments for gene sets with altered centrality. (XLSX 14300 kb)
Genes (17): TNIP1, POLR2H, SPPL3, ZC3H12A, ZNF215, ZNF710, PAWR, ZNF207, NPNT, TRPV4, ZNF219, VPS72, RASD1, ZNF205, SMAD6, NR1H4, POLR2A

Column: 13059_2019_1713_MOESM2_ESM.xlsx-Betw_DN-Unnamed_89
Caption: regulatory changes that are invisible to current analytical approaches. Thus, we generated healthy and T**2**  MSigDB enrichments for gene sets with altered centrality. (XLSX 14300 kb)
Genes (15): TRADD, NR5A2, SMARCC1, ZNF311, NR1H2, POLR2H, RBM15B, ZNF598, TCIRG1, PBX1, ZNF219, WWC1, BUD23, PPRC1, ZP1

Column: 13059_2019_1713_MOESM2_ESM.xlsx-Betw_DN-Unnamed_90
Caption: regulatory changes that are invisible to current analytical approaches. Thus, we generated healthy and T**2**  MSigDB enrichments for gene sets with altered centrality. (XLSX 14300 kb)
Genes (12): ZNF444, NR1H4, WDR1, TRAF7, ZNF552, PIH1D1, SMARCD1, ZBTB7A, REL, PRDM16, NUP85, TFE3

Column: 13059_2019_1713_MOESM2_ESM.xlsx-Betw_DN-Unnamed_91
Caption: regulatory changes that are invisible to current analytical approaches. Thus, we generated healthy and T**2**  MSigDB enrichments for gene sets with altered centrality. (XLSX 14300 kb)
Genes (10): YTHDF2, NR5A2, SMO, TRIM25, RELA, OLFM1, ZNF552, TGIF1, PRKRA, PINK1

Column: 13059_2019_1713_MOESM2_ESM.xlsx-Betw_DN-Unnamed_92
Caption: regulatory changes that are invisible to current analytical approaches. Thus, we generated healthy and T**2**  MSigDB enrichments for gene sets with altered centrality. (XLSX 14300 kb)
Genes (11): TRIM32, TGIF2, PRRC2A, PRRX1, ZNF207, SNCA, OTUD7B, PIWIL2, PBX1, ZNF611, RNF40

Column: 13059_2019_1713_MOESM2_ESM.xlsx-Betw_DN-Unnamed_93
Caption: regulatory changes that are invisible to current analytical approaches. Thus, we generated healthy and T**2**  MSigDB enrichments for gene sets with altered centrality. (XLSX 14300 kb)
Genes (10): TADA3, RTF1, TRIM38, POLDIP3, OVOL1, PRRX1, ZNF677, TRIM25, PIH1D1, PTPN22

Column: 13059_2019_1713_MOESM2_ESM.xlsx-Betw_DN-Unnamed_94
Caption: regulatory changes that are invisible to current analytical approaches. Thus, we generated healthy and T**2**  MSigDB enrichments for gene sets with altered centrality. (XLSX 14300 kb)
Genes (9): CAVIN1, PAWR, SAP18, POLR2A, PTRH2, PINK1, TUBB4A, TCIRG1, TRIM5

Column: 13059_2019_1713_MOESM2_ESM.xlsx-Betw_DN-Unnamed_95
Caption: regulatory changes that are invisible to current analytical approaches. Thus, we generated healthy and T**2**  MSigDB enrichments for gene sets with altered centrality. (XLSX 14300 kb)
Genes (9): PBX1, PTRH2, SCRT1, WWC1, RASD1, TGIF1, TRPV4, PIWIL2, POLR2H
